Paper: PMC7515840
Gene lists read by software from the paper's tables and supplementary files (Rummagene). Names were converted to human gene symbols, whatever the organism studied; row order is not kept.

Column: 41380_2018_Article_313.nxml--Gene
Caption: Association results for novel SNVs identified in the combined meta-analysis of the discovery and replication cohortsTNNI3KBORCS7(CNNM2# in Table 1)ERBB3SMG6#GRK4RERECEP350GRM8CCDC141PTPRFPDE4BBARHL2UBAP2LTMEM18SIX3TMEM182#THSD7BKCNJ3SLC4A10LOC105376939CADM2CDH12TMEM161BTENM2POU3F2ELFN1SDK1CTTNBP2EPHX2TOXRUNX1T1RMI1LOC107984214OR10A6TRPC4SEMA6DHDGFRP2
Genes (32): UBAP2L CDH12 SIX3 PDE4B TMEM18 SEMA6D HDGFL2 ERBB3 RMI1 TOX CTTNBP2 CADM2 BARHL2 CCDC141 POU3F2 RUNX1T1 THSD7B TENM2 SDK1 TMEM161B EPHX2 RERE TNNI3K ELFN1 OR10A6 PTPRF CEP350 SLC4A10 GRK4 KCNJ3 GRM8 TRPC4

Column: 41380_2018_313_MOESM1_ESM.docx-2-Gene
Caption: To investigate the effect of rare coding variants on smoking behaviour, we studied 346,8**1**  Supplementary Material
Genes (8): DBH NOL4L DNAH8 CHRNA4 BDNF NCAM1 PLPPR5 EGLN2

Column: 41380_2018_313_MOESM1_ESM.docx-3-Gene
Caption: To investigate the effect of rare coding variants on smoking behaviour, we studied 346,8**1**  Supplementary Material
Genes (10): BCL11A PJA1 TOB2 REV3L ZSCAN9 CNNM2 TMEM182 GAPVD1 GPR101 SMG6

Column: 41380_2018_313_MOESM1_ESM.docx-4-Gene
Caption: To investigate the effect of rare coding variants on smoking behaviour, we studied 346,8**1**  Supplementary Material
Genes (19): NCAM1 REV3L DNAH8 ZSCAN9 ATF6 BCL11A PJA1 DBH TOB2 BDNF GPR101 PLPPR5 CNNM2 TMEM182 SMG6 GAPVD1 NOL4L CHRNA4 EGLN2
